Paper: PMC12749419 (part 1 of 2)
Gene lists read by software from the paper's tables and supplementary files (Rummagene). Names were converted to human gene symbols, whatever the organism studied; row order is not kept.

Column: 41598_2025_Article_28826.nxml-Table_1-Gene
Genes (32): NRP2 TFRC MMP14 EPHA2 CD44 CDH4 IL1RAP CD109 MRC2 HLA-A MOXD1 SLC2A1 DDR2 ITGB8 CDH2 CADM1 ALCAM SLC16A1 ITGA3 DCBLD2 TPBG SLC16A3 CD70 SLC1A5 ATP1A1 CDH13 ITGAV CD58 SLC7A5 GNA11 SLC44A2 GNAI2

Column: 41598_2025_28826_MOESM2_ESM.xlsx-Free_HRP-Gene_Names_primary
Genes (1764): C17orf75 SEH1L TXLNA CUL1 TFG UGP2 EIF3I ALKBH5 PSMF1 PRKAG1 PFKP NRDC HECTD1 STK24 GLUL HNRNPA3 GATD3 ATL2 FUBP1 PLIN3 HSP90AB1 RANGAP1 ZPR1 TOP1 AHCYL1 GIT2 CTTN TAB1 EIF2A ACTL6A ATP6V1H TUBA1B NUFIP2 SPAG5 RPS15 RETREG3 PARK7 LSM3 NT5DC3 RPS3A GRIPAP1 VPS33A NHSL1 MTOR SNRPA RNH1 CNOT7 MAPK3 CLTC ACBD3 TPI1 ACSF3 TRAPPC12 PDCD6IP CTNND1 PNPT1 CTSB AASS CCT7 UBE2N GRB10 BRCC3 LMNA TBK1 FHOD1 RPS29 SMCHD1 HDAC1 TAGLN2 RPL13A PARP1 WASHC5 TARBP1 GCLM MTCL1 KIF15 VAT1 ABCE1 SEPTIN2 MYL12A COPS8 PARVA SFN HDLBP GOLGA4 ASDURF IGBP1 RHOC KIF2C TRAPPC3 TPD52 SND1 RPS26 TUBB4A KLHL27 ALDH7A1 RFC1 GET4 AP1B1 POLR1C PPP1R12A SEPTIN10 INPPL1 IRAK1 ATM TXNRD1 SMARCC2 PALLD RPA1 HAUS6 ARPC2 FGF2 PYGB NUP54 SCPEP1 HNRNPH3 BAG2 LPCAT2 VPS39 TNPO3 CAPS RPL10A PITRM1 NOB1 PFDN6 UCHL1 NHERF2 DDX3X COG5 SERPINB4 PPIF TRIM32 TUFM IVNS1ABP IVD ALDH16A1 TRIP11 TUBB4B NAPG ACSL3 SLK GALE CRBN GNPAT PSMA3 NDUFAF7 RPL14 GMPPA AP3B1 TXN EIF2B3 CNOT1 LRRC59 PRKAR1A ELOB CLIP1 NFIX CPNE3 PBDC1 YARS1 GTF3C5 FERMT2 TNPO1 BCL10 SPART DHX32 RCC1 NPEPL1 MDH2 PIN1 ACP1 HUWE1 EIF3L SEPTIN7 CTU2 UMPS NAMPT SRI ALDH3A2 POLR2B ITPRID2 SNRPE EXOC3 PKM PIK3CA GTF2I GCN1 RPS2 PGAM5 SMU1 GPI UBE3C LGALS3 TAF15 DIABLO PDCL3 UBA1 GPT2 PAFAH1B1 FMR1 DTX3L RPS6 COPA RCC2 EFHD2 PDIA6 CASP3 MTMR6 GPHN IQGAP3 EIF3A ATG5 CKAP4 RPS10 HERC4 ROCK1 TUBB2A EIF3E IRS2 WNK1 CBX3 WASF2 SNRPF ATP6V1D GMPS RPL23 PPM1G AAK1 MARCKS COG2 NACC1 ESYT2 RPS13 UNC45A VTA1 CHEK1 ANXA1 NAA10 RPL21 MSI2 NES HPCAL1 PLEC NUP205 RB1CC1 IGF2BP3 LONP1 RPS27A SMC4 CFL1 PYCR2 DNAJB11 EIF5A VPS18 ZC3H15 THUMPD3 CAPN1 HSD17B4 LRRFIP1 LSM6 HNRNPLL RPL38 ATG16L1 PTMA MTHFD1 RPL28 CSTF1 DST TMPO EPHX1 GDI2 ABCF2 DNM1L SH3PXD2B FAHD2A AGPS PPAT PSMB3 ARPC4 RRBP1 PSMA7 SNRPD1 LSM14B EEF1G PRKDC PPP6R2 NIPSNAP1 MTDH ENAH CFAP298 PPP4R1 PSMA5 ATP1A1 PNP ECPAS DHRS7 PSMB1 RAN CANX RUVBL2 FKBP9 COG6 HCFC1 RANBP1 PPP1CB RAB8A ASNS SFPQ RFC2 MET ATP6V1A CYCS PDCD6 BANF1 USP47 PARP9 PPP2R1A CSNK1A1 ERH PMPCB TPBG PFKL ABI2 TBC1D5 KIFBP TPP2 PPP1R21 CAD HARS1 TAOK1 PLOD2 COPS6 CAVIN1 OBSL1 MAGOHB PHKG2 NUP62 H3-3B PTGES3L-AARSD1 PSME3 PLD3 CC2D1A CCAR2 URI1 DDX39A PRKAA1 ALDH18A1 TPM1 DPYD PRPSAP2 MTPN RTCB SPDL1 CAPZA2 PSPH LARP4B RALY CSNK2B CSRP2 HSPB1 HACL1 RPS6KA1 WDR26 TUBGCP3 NUP107 INPP5F COG8 EPS8 ARHGDIA SF3B3 DECR1 TBC1D1 CARS1 LASP1 P4HA1 NIBAN2 JUP LGALS3BP DNAJC7 G3BP2 DDX20 EIF4H SNRPD3 ELP1 RABEP2 KIF4A CUTA SEC23IP ZYX PCMT1 PSMC2 IFI16 WDCP PRMT3 HOOK2 CSE1L SEC24C EFTUD2 KATNB1 RTRAF ABCF3 UCHL5 HEXB GART SEC31A SF3A3 PFDN1 S100A9 SRP54 ASCC3 NEDD1 COMMD6 NUF2 CCT6A TUBB3 TTC19 EXOSC2 SCYL1 HADH DNAJA1 RAB3GAP2 PSME4 ARHGEF1 CBS CAPN2 CTTNBP2NL SLFN5 ABHD10 APEH ADSL SF3A1 PCYT1A ARFIP1 BAG6 MCM2 EIF3C H1-4 DSTN TRIM16 DNAJC9 RPL7 ASL BICD1 ILF2 TXNDC12 ARCN1 CAMK2D KHDRBS1 PHGDH SYNCRIP PSMB2 DOCK1 PSMD2 PML SEC23B PRKAB1 EPM2AIP1 GFUS SQSTM1 DLG1 UBR4 YBX1 ANXA11 TRIM25 LGALS1 CUL5 SERPINB6 MZT2B NAA15 PTGES2 PARP4 MBNL1 ATXN2L ACTR2 IMPDH1 GNS PPP1CA FCSK PSMB5 LDHB TRAPPC6B RPL34 NPM3 PPA1 HNRNPR USP7 STRN4 NT5DC1 TWF1 ILKAP SF3B5 MRPL45 SKIC8 SMC3 SERPINB3 RPL19 DARS1 DDX21 PDCD5 MSH2 ASB3 TNS3 FAM114A1 ATP5F1A BCAR1 POLDIP2 ACAT1 CSTF3 PIK3R4 TRAPPC13 IKBKB EHD2 RSU1 IDH3A NT5DC2 HMGCL QKI UBA6 SRSF7 DPYSL3 CORO1B SRP68 KIF13A DCTN4 PGAM1 RAI14 ARPC1A ASPH CCT8 VAC14 EIF2B5 ACOT7 SSB NEK6 CYB5R3 STAT1 KIF3A RPS3 IGFBP7 DHCR24 SEPTIN8 PIH1D1 NSF NRCAM TWF2 PPP2R2A HSDL2 PPP6C ACAT2 COPG2 FSD1 ME2 CPNE1 IARS1 IDH2 PRDX3 MCM5 NRP2 PPP5C GNL1 NUP43 MYOF FLNB FAM91A1 EWSR1 NADSYN1 OSBPL3 LARP1 PTPN12 PPFIA1 ZC3HAV1 PRPF31 ARL1 ANP32A HSPA1B RPL18 ADSS2 MCRIP1 PPFIBP1 EIF3M WARS1 WDR11 SHMT2 GANAB PDZRN3 FYCO1 FLAD1 TIMCC CSNK2A2 ARF6 IFT46 HEXA TARS2 PSMD14 PTMS EIF3F BRK1 ACTR1A DERA PIPOX EIF4A1 MACF1 SPC25 TPD52L2 ESYT1 RPL26L1 PSME2 STK17A CPT1A ARL2 EXOSC4 LMNB2 PGRMC2 VIM PTPN11 ROCK2 EPS15 ZNRD2 GMDS PGRMC1 POLD1 AIMP2 SEPHS1 EXOC1 NUP85 NADK2 SNRPD2 ERP29 CAPZA1 DCTN3 NCAPG DDX17 PIK3R2 GNB1L ISOC2 KANK2 KIF5B RAB5A PSMC3 SNX5 LLGL1 DCTN1 VCP DYNC1H1 PCCB TRAP1 VPS28 CCT3 TRIM28 CYFIP1 MAP3K6 CDK6 TLN1 EIF3G PURB COA7 RBX1 RPLP2 RDX PRPF4 CIP2A SNX3 SART3 TMED10 RPS8 RBMX EXOC7 RPA2 PSMD7 RPS4X HACL2 RAB32 LSM8 VCL S100A10 GLS MYO1E KANK1 ACADVL PXN PGK1 UFD1 CLIP2 IDH3B FTL ALDH9A1 COL6A1 SPTAN1 COPS2 DCK CAP2 RUFY3 RFC3 OAT TRAPPC8 EIF6 RBM4 CAPRIN1 GIGYF2 PURA RAB3GAP1 MAP2K2 ANKRD17 FUS HLTF PSMA6 FHL1 DNPEP PRRC2C CNRIP1 IMPDH2 ARG1 MYH14 CEP135 CD2AP BIRC6 RFC4 NUDT21 TCEA1 ALDOA CDC42BPA CLTB ACSL4 GTPBP1 GLUD1 LRBA RPL27A CIAPIN1 PABPC4 RPL11 TXNDC5 DYNLT1 POLDIP3 HNRNPH1 RALGAPB CS MLST8 DHX30 LAP3 DNASE2 ACLY SMARCC1 NAP1L4 TMX1 RPP30 CRYAB EEF1E1 FARSB HSP90B1 WRNIP1 PSMD6 CORO1C PRPS1 ANXA7 UBAP2L MICU2 ARPC5 AP2B1 NEK9 WARS2 EIF2S3 YWHAE PSMD4 PSMD10 RPS24 DPYSL2 PSME1 ECI1 ELP3 HNRNPAB CIRBP DHX9 PPP6R1 TLN2 PRKACA CAPZB PSMD5 ATP5F1B SYNJ2 RHEB PSIP1 GNPDA1 STRN3 EIF3D ETF1 PRPF6 DCD SH3KBP1 SRP72 TMX3 VPS8 PTPN1 IGF2BP2 ABCF1 RRM2 EPS15L1 DCTPP1 COPZ1 RTN1 IRF2BPL RPLP0 VPS35 ST13 COPB1 EXOSC5 PSMC5 ANKRD44 RHOG FN3KRP VPS13A ATP6V1E1 XRN2 AIMP1 CCDC93 KLHL12 DNAJA3 POLR2E ACTN1 EIF2B1 MRC2 EIF4G2 RPS16 DCPS P4HA2 TSG101 BCAT1 EHD4 TRAPPC2L PLS3 SPTBN1 DPF2 CELF1 CSTF2 DDX5 VPS16 UBTF B3GALT4 HLA-A RAB13 ACTA1 IPO9 SNRNP40 CDC5L SLAIN2 FBXO22 NXF1 ACADSB PDS5A CDC42EP1 AP2M1 SMC1A CAP1 ARHGEF7 DYNLRB1 PANK4 SERBP1 ECI2 CTPS1 DNMBP PRKAR2A CDC42BPB PCCA PDRG1 RPS15A GSN TKT HMMR RAB1B ITGB4 MTHFD1L BSG LRRC47 DENND10 GNB1 NUDC YWHAH ARPC3 SPECC1 RPN2 ACOX1 EXOC6B IARS2 ARFGAP3 ADD3 STIP1 TRIM4 FXR1 UBE2K GSR RUVBL1 RAB14 CUL4B RPL35A SNX9 HSP90AA1 ELP6 ALDOC XPOT GNB4 CAT DNAJC10 RPS5 FLII KHDRBS3 ITGB1 MAPRE2 TUBB RPL24 ERO1A HNRNPU HNRNPA0 RPL6 PPP3CA NUP214 REEP6 PRKRA TRIO TMA16 PPIA STK4 RPL12 UBE2O HNRNPK MYO5A EXOC8 PPIB HNRNPC PSMB6 PYM1 LARS1 TUBA1C ARHGEF2 SOX2 AZGP1 USO1 LANCL1 RPS11 PRMT5 DDOST PSMC1 TXNDC9 ACTG1 PRDX1 NIPSNAP2 CNOT12 FKBP4 HMGB2 DDB1 RAC1 PSMD9 RPS6KA3 FKBP2 OPA1 AHCY RPL23A GAPDH YWHAQ CKAP5 TRAF2 ELP4 SH3GL1 GYS1 NCKAP1 PTK2 FMNL2 FASN GPS1 TTC21B SH3GLB1 PIK3R1 MAT2B HSPA5 ARHGEF10 TANK ILF3 MAT2A COPG1 RPL7A NHLRC2 PLCB1 POLR2L SARS1 AHNAK OLA1 TTF2 RPL35 H2AC14 CAMK2G NCAPH CALD1 HNRNPF EIF2AK4 SUCLA2 PALM2AKAP2 HNRNPM STK10 MAPRE1 FUBP3 TCP1 EIF2S1 RAB11A MAGED2 CGNL1 CDK1 ABRAXAS2 PECR CEP55 ACOX3 SERPINH1 DNAJA2 DUSP3 NAGK SARM1 MVB12A INF2 MED23 ACTN4 HYOU1 PC ARF4 DSC1 MAEA AP1G1 SMARCE1 NUP133 HMGB1 EXOC5 ACAP2 PEG10 MAPK1 ECH1 AFG2A SKIC2 ARMC8 TUBB2B KIF11 ACTB PSMD3 DNM2 EIF3B FABP5 CCDC22 TUBB6 EEA1 GATAD2A CALR G3BP1 GAA YTHDF2 DRG1 CHERP CNP YWHAB NONO FOLH1 TARDBP ZZEF1 SEPTIN9 ALYREF DYNC1LI1 CCDC50 HADHB IK FAU PFDN5 PSMD8 AP2A1 COPB2 PSMC4 BAG3 WDR77 SEC23A NT5C2 ELAVL1 PRDX5 CAPNS1 TRAPPC4 ILK VPS4A USP9X SUCLG1 MAN2B1 TRIP13 SLC3A2 NUP155 XPO1 PLCG1 CD109 AP3M1 HADHA MMUT TUBG1 UCKL1 DYNLL1 AP3S1 DDX1 SNRNP200 PLOD3 GRWD1 OGT HNRNPH2 SSBP1 PHKA1 STAT3 ZC3HC1 HK1 RANBP2 GNAI2 CTNNA1 DPYSL4 EIF4A3 COPS4 GSTP1 LSM2 FLNA TACC3 OXNAD1 ACOT8 UACA DHX15 CDH13 PHKA2 RMDN1 CNDP2 USP10 RTN3 RPLP1 PCBP1 CTBP1 TBCD MOGS GOLGA3 LPP SHARPIN HDGF PELO SF3B1 NASP MYH10 KIF13B EEF1D FAM50A UBE2M PSMD13 RPA3 SPC24 MAD2L1 LDHA MDH1 XRCC6 AIP TIMM8A PCYOX1 RARS1 CKB EXOSC6 HSPH1 TRADD SGPL1 TIPRL PPP4C G6PD ARL6IP5 RECQL RPL17 COG3 TTI1 STAU1 IQGAP1 TPP1 RBM14 FAM120A DCXR TUBGCP2 NDC80 LRCH1 MAP3K5 PDE1C EIF3J RCBTB2 SKP1 TGM1 MAP1B ANXA2 NELFB PTBP1 FRYL SWAP70 ANXA5 HAUS3 RPS14 S100A6 RTN4 SNAPIN NUCLEOLIN BUB3 RPL31 ADAR PTPN23 PAK2 HSPE1 SNRPB2 SH3GLB2 PDIA3 ANLN MCCC1 CNN2 COPE MMS19 GRB2 WDR82 DMAC2L NLN CSNK2A1 TRIP4 COMMD8 PPP6R3 MTHFD2 PREP SHMT1 ALCAM YWHAG REEP5 OSBP EIF2B2 UBR1 IPO5 EML1 PDXK UCK2 MAP2 ITCH XRCC5 ANXA6 PABPC1 ELP2 H2AZ2 VPS51 DSP VPS11 RAB5C KLC2 TSLIG3A KPNA2 AKAP13 ASAP2 RPS23 MSH6 VDAC2 PEBP1 SMN2 RFC5 EIF2AK2 MYO9B DNMT1 RPL27 MTA2 ADD1 DCTN2 TTLL12 RAD21 MYL6 DNAAF10 SNRPA1 ATG12 EIF3K CTSC NTPCR WASHC2A KLC1 MALT1 KPNA1 SMC2 PBLD RPS27 CDC42 AFG2B RPS7 USP24 TFRC HTATSF1 TPR MYH9 RNMT ARHGEF6 DUT EHD1 PFN1 RPL18A ECHDC1 STRIP1 LRRC40 DYNC1LI2 SYNE1 PEPD AP3D1 KPNB1 GPAT3 ACP6 TTC28 TBCE CRYBG1 TSN SACK1D PGLS ACTR3 THOC3 RPL36A GGH KNTC1 EEF2 GFPT1 CALM3 AGL ATL3 BLOC1S5 SYNM LMNB1 SNX1 UTRN VPS29 PSMD11 RIPK1 RPS28 LSS CDC37 STRAP PDK3 ATG3 MYDGF KRAS BCAP31 CLTA NXN NARS1 RABEP1 CD44 AP1M1 VPS13C NPLOC4 ATP2A2 ITGA3 LAMP1 PGM3 SHTN1 PYCR1 TRIOBP PRDX4 CCT6B H2BC21 PFKM CSRP1 SRGAP2 RPS21 DBNL ALDH1A3 FN3K QARS1 TGFBRAP1 RRM1 EIF4G1 TRAPPC5 NFIC COPS3 PRMT1 NCEH1 ARFGAP1 DUS2 RAB2A ATP6V1B2 USP15 H2BC14 PNPO HTRA2 PSMA4 CCT4 METAP1D VPS26A DOCK7 NDE1 HSPA9 P4HB NAP1L1 HAUS4 PRRC2A HINT1 RPS18 VASP RPL22 ANP32B CETN2 COMMD9 MCM3 NMD3 EIF4B ESD PYCR3 PAICS GSPT1 RPN1 EEF1B2 BAIAP2 EXOC4 PSMA2 PSMD1 CTSD PRPF19 MTMR9 ACACA PHKB COPS5 FAH ARFGEF1 CPOX FHL2 EPRS1 ARAF PRDX6 NUP58 IDH3G PFDN2 RBBP7 SAMHD1 PDLIM5 OTUD4 ENO1 GCC2 PACSIN2 PDIA5 CMTR1 EEF1A2 FH COLGALT1 RPL13 NUDT5 ETHE1 WASHC4 UGGT1 RUFY1 SEC13 RAP1A CDV3 ALG1 NUMA1 RPL10 ETFB UBL4A ERC1 ACAA1 GMPPB KARS1 EIF2S2 NPEPPS DTYMK SLC25A5 HPRT1 TMOD3 XPO5 AP2A2 ATP6V1G1 UPP1 NCAPD2 HDHD5 PRKD2 MAP1LC3B RANBP9 CCAR1 RPL8 NLE1 COG7 HSPB8 MAD1L1 RPAP3 KLC4 CPSF7 RABGGTB SNX18 CARM1 IDE NSFL1C NIBAN1 PGM2L1 RACK1 MCM4 DMXL2 ELOC SF3B2 HSD17B12 PCID2 RAE1 TSR1 UGDH PRPSAP1 SORD KTN1 CDK5 OSBPL9 RPS25 NUBP2 MAP4 KCMF1 TPM4 ANP32E HNRNPD UBXN1 CSTB SACS PRPF8 MCM6 RBBP4 PDIA4 TPM3 DDX6 GET3 MTAP SRRT PDK1 SRPK1 TRAPPC11 FTH1 PMVK FARS2 RCN1 NUDCD1 CROCC CLIC1 MKI67 RELCH POLR2C DNAAF5 HSD17B10 SHCBP1 SRSF3 RAB7A MEX3D COPS7A NQO1 MYO6 DYNC1I2 BAG5 RELA TFB1M NUP160 AKT1S1 PRKCSH MTCL2 PDLIM7 SPATS2L RAB6A MCCC2 ANKRD28 SERPINE2 GEMIN5 LRPAP1 PSMC6 CSK EDC4 COMMD3-BMI1 PCNA NME3 TARS1 NME4 GYG1 SMAD2 OGA MSN HAUS1 GARS1 EIF5B PLOD1 SKIC3 ELMO2 DKC1 GBE1 MATR3 NUP98 PTGFRN CNOT2 TRIM65 MAP4K5 H1-2 HBA2 MRPS28 USP5 CDK2 ATP6V1C1 STRN MCM7 SLIRP NPM1 TBCB OTUB1 HSPA4 MRPL12 MAP4K4 GALK1 AK2 SNX2 RPS27L CIAO2B SBF1 KCTD9 MCMBP PSPC1 NUP88 PRDX2 TBC1D15 COMT TIMM8B ABI1 DNAJC3 SET HNRNPA2B1 CLUH PDXDC1 RPL30 RPS19 TK1 BABAM1 CCT5 GLB1 RPL5 MCM3AP PPP2CA DBI KIF2A CAND1 VDAC1 C1QBP NSUN2 PSMD12 RAVER1 DSG1 PSMA1 PGD HNRNPL TUBA1A AARS1 CSDE1 MANF GAPVD1 EXOC2 DCAF7 NOC4L RPL4 PAAF1 PCBP2 WDR1 OPTN CNN3 IPO7 TLE3 AKAP12 SNW1 NMT1 RPS12 BCAR3 SRPRB DECR2 ECHS1 THOP1 PFDN4 RANBP3 OSBPL10 CALU ITGAV IGSF8 TOMM34 TENM2 HNRNPA1 CD70 RNF213 RPL3 MYO1C APRT HK2 CHD4 HGS EEF1A1 TRAF7 FARSA GOT2 RBM8A MPRIP SEC24A SMARCA4 MARS1 UPF1 IPO4 DDT MYO1B CAST VAPB PFAS TACC1 H1-5 GLRX3 CACYBP PYGL YWHAZ RPS20 S100A7 CETN3 SEPTIN11 NUP93 SEC22B SUGT1 GIT1 MVP LAMB2 SRP14 CHUK PSMG1 HAUS5 MAP3K4 PSMB4 CCDC6 SRM TRAPPC10 HECTD3 PPA2 NRBP1 RABGAP1 PRRC1 GNG12 HOOK3 VAPA VARS1 PROX1 YBX3 DRG2 APMAP DBN1 PPP3CB PFN2 EML3 PARP14 HGH1 TP53 HSPD1 LIMA1 EPB41L2 HNRNPUL1 HAUS8 PTK7 ZW10 PDLIM4 RPSA GDI1 HSPA8 COMMD2 NUP153 MAP1S NME1-NME2 SNTB2 IKBKG AGAP3 EIF3H TP53I3 VPS52 CCT2 AP2S1 RPS9 COMMD5

Column: 41598_2025_28826_MOESM3_ESM.xlsx-RFT_iBody3_hexaplicate-Genes
Genes (2199): AIMP2 CAV1 DYNC1I2 IKBKB SEC23IP RPA2 AZGP1 NDUFA10 BLMH MRPL43 CSDE1 S100A13 RAP1GDS1 HYOU1 GRSF1 TIMP2 DUT TOLLIP FABP7 OPA1 HNRNPD CD59 PCDHGC3 COG6 S100A6 GSTK1 SCFD2 TAB1 EIF3H MCEE SPTAN1 AGL BRCA1 MMS19 SDHA EGFR EXOC2 CNRIP1 RPL22 MAP4 CISD2 HSPH1 FEN1 ERLIN1 NDE1 PEG10 POLR2C KATNA1 FHL3 EARS2 SRPRB DYNC1H1 DNAJC7 SRI ME2 NUDT21 NUMA1 MCM7 UQCRC1 FAM91A1 FAH ANP32A HSDL2 PFN2 OGT HNRNPH3 TNC RBM7 ALDH4A1 MAL2 ATP6V1H RBMX FOCAD SDHB DPP7 SLC39A10 NAGK RPS21 HPSE2 LAMC1 PRAMEF12 LIMA1 RFC4 WTAP KRT5 COA7 DLAT GAA NUP93 AHSG THNSL1 DDX3X UPP1 MTAP OXCT1 RABGGTB IMPA2 RANBP2 SLFN5 GCAT PPP2R2A LMNB1 ACAP2 RMDN1 RPL24 COXFA4 TNS3 SKIC3 COG4 RARS1 STRN3 FTL FKBP10 PEBP1 PBLD UGGT2 PECR S100A16 COPS5 SPRR3 CCT8 GPX1 POLR2H ECI1 EFEMP1 NAPG NPM1 RDH11 GPI ACADVL IPO4 KGD4 AXL GANAB UBE2V1 RPL6 ACLY GLIPR2 RPL11 BAG6 TARBP1 TRAPPC5 C17orf75 TUBB8 GATB SYNE2 PRDX4 HPS6 CFAP44 GPX4 CDC42BPB UCHL5 DARS2 HNRNPM PRKACA COL4A2 PHF5A FHL2 PYCR1 PRKAB1 RPS19 ZG16B TTC28 NFIC ESYT1 NPC2 ATP5F1A MRPL37 AP2S1 GARS1 HSPA6 IL36G PSMD14 LAMB1 KRT76 GOPC FH CCT7 SOD2 RNMT CDC16 PURA NCAPD2 MAP1B FXR1 UCK2 UMPS TIPRL AGPS PSMD12 VAPA PPP1CC PDE12 N4BP1 NDUFS3 KRT10 ARHGDIA LSS PUS1 ENY2 TUBB4A EIF2S1 NIPSNAP1 CSNK2A1 NUTF2 RBBP7 NADSYN1 SEPTIN8 SORT1 HK1 NDUFAF3 BOLA2 TYSND1 PPP1CA NELFCD NUDCD1 MRPS23 CEP135 RCC1 DYNC1LI1 EXOSC2 MRPS6 PCCB COX17 VAC14 TIMM8A GMDS CYFIP1 FILIP1L CD81 GSDMD MRPL18 MAT2A RAB6A CALML5 COPB2 HAUS1 RPL5 HSPB8 CLNS1A TECR PPP6R2 EIF3C AARS2 AP1G1 RAB11B PALLD SSR1 PTBP1 PHB1 RAB18 ILF3 ELAC2 FHL1 ATXN2L CDC37 SLC25A33 AP2B1 DDX17 PSPH CUL3 CAPN2 SLC25A3 PRMT1 SET LYPLAL1 PHYH ITGA3 EIF4E GET3 ATP6V1E1 BAG3 GSTM3 CLIP2 SARS2 PSMB1 SYNE1 PTMA NUDT5 NIPSNAP2 MRPL38 FARSA SEPTIN11 ELMO2 ATG16L1 RPS4X PLS3 SF3B6 CAPZA2 PACSIN2 DCX SMARCE1 CKB SNX5 WARS1 POLE STX19 RRBP1 PCK2 HAX1 IPO5 AARS1 LAMTOR3 ATP6V0D1 HPCAL1 MRPS18B SDC1 RNPEP KCMF1 USP28 TACO1 MRPL1 SEC23A PDIA6 MRPL17 ACAD8 PTCD1 ATP5F1D RPS25 MMAB GPHN CCN2 PSMC6 VPS13C LAMTOR5 TK2 SF3A3 RPL13A ACADS COPRS POLRMT ARPC5L ECHDC1 ILF2 FDXR PTPN1 ZCCHC8 CPNE1 ARHGEF6 STRN IPO9 PCYOX1 SHTN1 UQCC1 WDR47 NIPSNAP3A RPL31 ACSL4 PFKP ACAA2 NT5DC2 HARS2 EHD1 RPL21 NUP54 TUBA4A ACTN1 HSP90AA1 IQGAP1 ERGIC1 PSMC2 MAP2K3 MRPL49 NEXN OGDH MRPS10 PSMC5 STUB1 MAD2L1 SF3A1 OGFR AP3S1 TMEM205 PSME1 ANP32B ARHGEF2 MRPL40 RPL29 EIF3L AMDHD2 SLC44A2 ARFIP1 NCAPG MTMR6 NIT1 HINT1 HEXB PRKAR2A OXSM ENAH DAP3 DOCK10 POLR2B TSFM MRPL53 GNAI3 COMMD5 RPS9 COLGALT1 LSM3 TMLHE COPS4 YWHAE GGCT CTNNB1 TRIM16 MTHFD1L PXDN DLST RPS3 PAICS ALDH7A1 ARL3 CSTF2 CRBN CDC42 NDUFA5 CACYBP MRPS9 LYZ DAD1 CCDC47 UTRN ALDH3A2 LSM12 RAB5A CCDC180 SBSN OTUB1 SLC1A3 NCSTN CLTB MRPL50 HRNR HMGCL CROT CD109 ELP2 SH3GLB1 LSM14A RPL18 CRYBG1 NDUFS1 TRAPPC3 EIF6 SSB C3 ACSF2 ATP6AP1 CAPS NUDCD2 LDHA KRT77 DUSP3 RTCA CYBC1 ACP1 NDUFV2 CNP ANKRD28 HK2 ATP5PD MRPL13 SPAG5 NAXE PTGR3 LAMP2 LGALS3 DCTN1 IMPDH1 KLHL27 PRDX3 MRC2 RPL8 GIT1 AHNAK AFG3L2 LGALS3BP XRCC6 CPT1A TARS2 MAD1L1 PML STK17A RFC5 VPS25 CAMK2D CSRP2 GLS KRT13 POF1B BCL10 SPDL1 AP3B1 BRI3BP MRPL45 ATP5MG GRPEL1 CTBP1 PSMC3 CYCS IFT74 RPL38 OXNAD1 CSTB PSMA5 NPTN RTN4IP1 AK6 PLBD2 ERH CLPP EIF4A2 CIRBP TRIM65 ARCN1 GRN ARHGAP1 NARS2 KPLCE SNRPF LRRK1 HAUS2 EIF2B5 NUP160 LYRM4 YPEL5 PDK3 ACBD3 MCCC2 CTTN PYCR2 LGALS1 FN3KRP LAMP1 KBTBD2 CDC50A IL18 TBC1D5 NCKAP1 TGFBRAP1 CTSD SRRM2 PSMB3 DCBLD2 AASS PPP3R1 SLC3A2 IPO7 RPL4 CRACD EIF3E YWHAB KLC2 TUBA1A DSP STAT1 SKIC2 PRDX5 PHKB APP BNIP1 CAD TXN MRPS34 PDHA1 SRP68 HNRNPA1 POLR2E SRSF7 GSTP1 CARS2 IDE DPYSL2 RAB5C CLTA DCK ISCU PARK7 GPD1L ATG7 SACM1L THOP1 RPS5 LSM7 CPSF3 KBTBD4 PDXK CARHSP1 PSME3 ADAR CD320 NMT1 GOLGA2 CLTC RALYL RPS15A PODXL PSMD8 NELFB FARS2 EFHD2 EIF2S3 WDR5 DSG1 ITGA6 ECH1 PFDN1 ACAT1 MYOF ERP29 QARS1 MALT1 ALDH18A1 LAMTOR1 SERPINB3 FTO FAU JUP STRAP KARS1 CAPZB CALU CUTA NDC80 DERA PRPF40A ELOB UQCRFS1 ENPP2 EIF5B RPLP2 DERPC EIF3M PMPCA HNRNPU KRT72 MYL6 COMMD1 TRIM28 DMBT1 DHX32 HTATSF1 KIF5B SNX18 MRPL41 FCSK RPS3A MON2 DECR1 NRP1 AUH MRPL39 DSC1 TMOD3 MCM5 PNPO ARL2 SMARCC2 PPP1R12A APOD SULT1A2 PCBD1 FTH1 SEC24C LDAH FUCA2 AGBL2 APMAP UFD1 RAB7A PURB LDHB GAPDH RAE1 RPS13 SMC2 CALD1 RPL19 RANBP10 PRKDC ARPC3 PKP1 ACP6 KRT17 FLNA DHX30 GMPS CLU PARP9 PTPN12 MARCKS RBX1 NAGLU HNRNPF GNG12 RPS27 ACOX3 CADM1 PARVA PCNA EIF4B RPL18A IDH2 IFT70A GSTO1 SCGB1D2 TBCB TPP2 QKI TRIM27 DDOST CCS CRTAP DYNLRB1 XRN2 SGPL1 NRDC OGA PLPBP LIN7B KRT9 CPNE3 AHCY RPS23 GRPEL2 CRKL PGD PPP1CB ASNS MYCBP AKR7A2 SEC13 RPS20 SERPINB8 HNRNPUL2 GAPVD1 PAXX SRP54 DPY30 EHD4 THADA CYC1 NDUFAF4 POFUT2 POLG PIGR SLC16A1 DMKN TRIM32 RALY MRPL21 TAOK1 MUCL1 ARPC4 TRIP13 PBDC1 AGPAT1 HGH1 LRRC59 AIP FASTKD4 GNS RUFY1 CSNK2B TNPO2 RAB1B PC RPS11 TPBG BRK1 PSMA6 UBE2D3 KLHL18 LMAN1 CNOT1 GDI2 DPYSL3 HLA-B SNAPIN HNRNPC EMD HSPE1 DLD SNU13 ATPAF2 DIABLO RPA3 PKM COX7C CD151 GBP2 PDHX EXOC6B RACK1 TUBB2A WDR26 COMMD4 PEF1 HDHD5 PIP EPS15L1 P4HA1 SUMF2 DNPEP ETHE1 KLC1 CDC23 ALDH9A1 SKP1 SRSF1 LARS1 BABAM1 PDF ABI2 SEPTIN7 QRSL1 HBA1 ISOC2 VARS1 PCCA VCP CCT4 ANKS1A ASCC3 MRPS2 TIMM44 COQ8A GCN1 PCMT1 CPOX VWA8 S100A10 NEK9 NSUN4 MOXD1 DNM2 SPC25 PABPC4 WDR11 KRT16 HACD3 GLYR1 GPAA1 CST6 PTMS CHP1 RPS28 PIK3C3 EIF5 EGLN3 CANX MRPL23 DNAJC3 IGSF3 EXOC1 LGALS7 S100A9 EPS15 TKT HSP90B1 NUCLEOLIN PSMD9 SQSTM1 COLGALT2 ARPC2 CTPS2 UBL4A ATXN10 VPS4A PDCL NUP133 SPZ1 G3BP2 TPD52L2 RCC2 NCAM1 ISOC1 TMED9 DRG1 RPS2 METAP1D WDR35 KEAP1 COPZ1 GTF3C4 PDE4DIP ACAD9 SERPINE2 RPL23 GPT2 STOML2 MATR3 PTPRJ SUCLA2 RHOG UBR4 RBCK1 VDAC3 U2AF2 ACOT13 RPS12 ASL PRKRA RPL30 SYNCRIP TMEM165 SERBP1 MRPL58 RCN1 DHX9 CRYZL1 ALDH5A1 PFAS NCBP2 DPYSL4 GNAS DHCR7 KIF15 RELA NUP107 MED21 PRKAR1A FAAP100 PIK3R1 YWHAZ HNRNPK SPARC CDH4 CPD FKBP9 ELP5 FECH GID8 TARDBP MDH2 RPL35A PHKG2 RPS6KA1 ZNRD2 MPRIP TPP1 NFU1 TOR1AIP2 NECTIN2 FSD1 INPP5K DDT APEH LMAN2 PDE1C LAMB2 ADSL SAMHD1 PPIC TLN1 RTL8C LIMS1 TXNDC12 HLA-A TFB1M PDHB NUCB2 PDK2 KCTD9 PSMD10 BLVRA EPHA2 MRPS28 ALB RABEP2 ARL6IP5 POLR1D HSPA8 NDUFS8 RPS14 DST IMMT TUBB6 HEXA RPL34 NEU1 ATP6V0A1 TRIOBP TOMM34 PABPC1 ETF1 SCPEP1 HNRNPH1 SLC1A5 NDUFAB1 AP2A1 CCAR2 EEF1A2 FARSB CNN2 RSU1 AHCYL1 PAFAH1B1 REEP5 NXN KCNAB2 OLA1 KDM5B RPL27A TRAPPC1 RPSA VDAC2 ATP6V1A YWHAG RPL3 LRPPRC TUBB NLN GYS1 IVD PGRMC1 FAM120B KNSTRN PLOD2 VIM RPS6 TUBG1 MDH1 PPIF ELAVL1 PLD3 MRPS17 CHCHD4 COX4I1 FKBP1A C11orf68 HADHA CBR1 ANXA6 DGLUCY RPS6KA4 IL13RA2 TMX1 KRT6A IMPDH2 RPTOR MIA3 FLAD1 SCP2 SNX1 ARF6 TIMCC HNRNPL HAS1 PTGES3 UNC45A VAT1 SH3GL1 NUP88 PAAF1 ARF4 PDLIM4 STRN4 GFPT1 PA2G4 TOR1A STAU1 COPS3 GLB1 MXRA7 ACOT8 SF3B3 CTSB DMAC2L EXOC5 KDSR PFDN5 IVNS1ABP ESD ATP5F1B SCARB2 COG8 ASPH HNRNPDL HSP90AB1 FLNB GEMIN5 RPL15 TFRC DYNC1I1 MSN UFC1 VCL TRIM25 TRMT10C KIF11 KHDRBS1 CSNK2A2 RPA1 CCDC93 DMXL2 EIF3J PHGDH WDR1 TLE5 TF NRCAM GATC YARS1 SF3B1 KRT1 HPRT1 NONO RBM8A A2ML1 SUCLG1 EIF3F ROCK2 GRB2 MRPL55 PYCR3 ACAD10 MACROD1 FLOT1 PPP4C TTC1 FBXO22 PIK3R4 DYNC1LI2 HSPB1 LANCL1 NCEH1 BCKDHA CLCC1 P3H1 SMC4 INTS10 TRABD POTEE TPM1 RPL7A FUS SHMT2 ACTR3 PMPCB CIAO1 XRCC5 CUL7 ARG1 ACTL6A ARL4C ANP32E PNPT1 YWHAH TRIM38 PYGB GRIPAP1 KIF7 ACOT7 PDCD5 CAPN1 TRMT112 EXOSC8 POLE3 HSPA4 ELP4 CDSN STAT3 C1QBP SYPL1 VPS18 HAGH NUP210 RUVBL2 PRPF19 CNOT3 APPL1 TMX4 GM2A CCT5 SAFB ARPC1A RARS2 PSMD13 PSMD1 EIF3B S100A14 NDRG3 NCBP1 HSPD1 SRSF9 KPNA3 PGLS CUL9 MSI2 NUP37 UGGT1 CLIC4 FBLIM1 CAND1 MOB4 CNOT12 GPM6A HADHB TPM4 TXNDC5 DNAJB1 NACA CDC34 MTPN HNRNPA3 COPG1 PRC1 SERPINA12 IFT27 SAR1A ACSL3 PDIA5 CHCHD3 GNB1L DARS1 DDX6 EIF3I DCD CARS1 SLC2A1 MACF1 MAPK9 FOXRED1 PTPRA COPE CYB5R3 PLEC ADAM10 PSMA4 P4HA2 BSG BCHE ABCF1 ARPC5 IGBP1 PPM1G SLC25A6 PSMA1 POLR2L LRPAP1 RNF213 NUDC BCKDK UGP2 COMMD2 ERAL1 FLNC POLR1C TUBA8 KTN1 GNPDA1 PTGES2 MYO1B SNRPD1 GSR MRPL48 VPS39 REXO2 MT1H HAUS8 CAT GOT1 PSMB7 NME1 NUP98 LSM8 DBNL AKR1B1 PDIA3 ZNF207 BCAT1 RBM17 DDR2 PYGL IGF2BP2 PPP2R1A CLIC1 FASTKD5 PNP RCN2 AIFM1 IARS2 MRPS27 MRPL28 KRT6B UBE2M EXOC6 KRT18 COPG2 H1-5 UBE3C DDX39A FLOT2 USP9X ARMC1 MRPS35 UQCRC2 DUS2 CIAO2B PPP4R1 TBL1XR1 UPF1 PSMA2 ALDOA FOLH1 NAMPT SEC31A CLPX LAP3 PRKAG1 SDR9C7 DCTN2 HIBADH IDS GNAI2 PCYT1A MRM1 CD276 TIMM13 MARS1 GNA13 ANKFY1 COG7 USP7 GALNS CAPRIN1 LORICRIN GUSB IDH3B SFPQ PSAT1 C4BPA PFDN4 SF3B5 DNAJA2 MMUT BANF1 COPA EIF3A GFM1 COMT KPNB1 TUBB3 SESTD1 ROCK1 GNG7 ADSS2 RFC2 RPL28 RPL7 RB1CC1 S100A11 ATP1A1 CCT6A KRT23 MLEC LONP1 KNTC1 DNASE2 MRPS31 ACTR1A HAUS3 MRPS26 RBM25 ARMC8 CCDC22 DECR2 MVP MMP14 ASPSCR1 SYNM COG1 DCXR PANK4 PCBP2 CKAP5 ACOX1 HTRA2 PTK7 CNN3 HADH TRANK1 MAPRE1 SHCBP1 RPS7 TARS1 PPAT SSBP1 TNPO1 GGH ALCAM CNOT2 PSMB2 RNH1 PIPOX BCAP31 CSK TSN TPR EIF3G ATAD3A NHLRC2 UBASH3B DOHH EIF4A1 CAPNS1 CBX3 NIBAN1 WDR91 AK3 HDGF ELOC WARS2 ACTBL2 ANXA5 KRT19 TRIM9 DYNLL1 NES MTMR9 PIK3CA LMNB2 PSMD11 GLRX5 NUDT4 EPRS1 MED10 SNRPB2 ABCA2 MCCC1 SEC61A1 HNRNPA2B1 G6PD ABI1 ELP6 DYNLT1 PDIA4 BAG2 CD99L2 SDF4 GCSH AP3S2 FLG2 GFAP VPS11 CTPS1 HNRNPA0 MYO18B CORO1C SNRPD3 KLC4 NNT OAT PSMC1 CFL1 RPL26 SHMT1 ANXA11 S100A7 HM13 RPS17 UBXN1 NDUFAF5 DLC1 SRP14 LARS2 ACAD11 COG3 TRAPPC6B FUBP3 YBX1 PDCD10 MAP3K5 RANBP1 COX7A2 MRPS22 RPLP1 CNOT7 RRAS2 PGRMC2 TTC19 GSS NUBP2 DDB1 GCDH PRCP TSLIG3B SLC16A3 UBE2L3 TBK1 DHCR24 VPS16 CD58 ECHS1 EIF2B3 EZR FASTKD2 EEF2 COPS2 PPA2 SRSF3 LACRT FLG ATG5 EIF3K OSBPL3 HDAC1 MAPK15 RPLP0 PPT1 AMPD2 HAUS6 GATAD2B NUCB1 EDC4 LCN1 SLC44A1 DAG1 IGFBP7 GMPPB RPN2 ACTG1 LIN7C PPP3CB MRPL46 USP10 VPS29 CD9 COPS8 MAP2 H4C1 S100P USP5 FKBP2 ARF5 POLDIP2 RTN3 PEX5 MSRB2 FTSJ1 AP2A2 G3BP1 SNRNP200 EIF2S2 LDLR SNX9 EXOC7 ANXA7 NUDT3 MT-CO2 EEF1B2 RAB3GAP2 PHKA1 CCDC6 RPL14 CPSF6 CTSH MTHFD2 RAVER1 ADK PTPN11 SF3B2 FABP5 AK4 MAP3K20 CTSC NUP85 TRAPPC12 CTSL GLA OXSR1 EXOSC6 SCGB2A1 HNRNPR CACNA1A ACADM BECN1 EPHX1 RPS16 LACTB2 RANBP9 PGM2L1 RECQL VPS8 ACSF3 BCAS2 ACADSB STT3A GALK1 GNB2 ATP6V1C1 COPS7A RHEB PDCD6 THY1 VPS26A LYPLA1 ACOT9 UACA PFN1 SFXN1 VBP1 PHKA2 IKBKG DSC3 POLD1 B2M TRADD PAFAH1B3 ALDH1A3 SEC23B TFG SSR4 JUN CDC42EP1 ERP44 CAST RNASET2 TAGLN2 AIMP1 NDUFA13 PRDX1 PLOD3 HACL1 MRPS33 COQ5 PARP1 CSE1L KRT15 KATNAL1 ACP2 DTYMK CAVIN1 M6PR CMC4 PLIN3 ACO2 ATP2A2 PDP1 RUFY3 NAP1L1 RPL12 DNAJC10 EXOC8 BABAM2 MYH10 DDX1 RPL9 GLUD1 COL14A1 ADO KRT2 COX5A EEA1 SUB1 GOT2 PPIB VPS51 CD44 TPM2 RRM1 CROCC SEPTIN2 TNPO3 RPL10 SUCLG2 NPEPL1 CDK5 ERO1A TMED1 PRDX2 TANK MRPL4 COL1A2 PSMD6 USP4 CARM1 PSME2 MRPL14 MECR GEMIN4 CNOT9 ITGB8 TGM1 TTLL12 SCAMP3 KRT80 GART PSMA7 NME2 EEF1E1 SELENOF EIF3D PLXNB2 BDH1 EPM2AIP1 GSN MRPL3 SND1 CUL5 CD2BP2 ITPA ACACA PHB2 AZI2 NQO1 BIRC6 KPRP EIF5A KANK2 IFT52 GLUL YBX3 SERPINB12 HIBCH GLRX PSMC4 TMEM167A ELP1 SF3B4 DNAJC9 MAPK1 KPNA2 YARS2 SLIRP ARIH1 ITGAV LNPEP TMPO GTPBP10 ARL1 FYCO1 CORO1B RBBP4 PFKM LYRM7 SERPINH1 MAIP1 PIK3R2 MAT2B THG1L MRPL22 SEC11A CS XPO1 PDCD6IP EXOSC4 ITIH2 SERPINB6 TGM3 CPQ COPS6 NDRG1 TXNDC9 HSPA5 JCHAIN PDK1 MYH9 COG5 HAL RRM2B DGUOK HMGB1 SOD1 ASMTL PSMD5 GLRX3 DNAJA1 PFDN6 ZZEF1 FASN XPNPEP3 GNA11 PROCR MRPL24 CSTA SPC24 SSU72 BPIFA1 PDRG1 SNX27 IBA57 CSTF1 VPS33A NHP2 PITRM1 TUFM PSMD4 MRPS25 TCP1 DNAJB6 IGF2R NPEPPS ALDH1B1 ABCF3 PGK1 POLD2 ECI2 RBM14 MALSU1 EXOC3 LRRC47 PGAM1 RPS10 NSF IL1RAP LPCAT2 MYO1C SYNGR2 DBN1 PPP2R2D DTX3L TUBGCP2 PSMB5 S100A8 ALDH6A1 PTCD3 DDX5 TRAPPC2L ABHD10 HAUS5 RPL17 PSMB4 STMN2 RPL23A PPA1 CYP27A1 HNRNPAB SNRPD2 TMEM33 HSD17B10 TIMM8B MBOAT7 TPI1 TRAP1 HNRNPLL ABHD11 ATL3 MGME1 TBCD BCAM ACTA2 CKAP4 JPT2 KRT4 NADK2 LRRFIP1 TRAPPC11 CYTH3 ZW10 ATP5ME APRT ELP3 SUOX TPM3 LRCH2 PELO SEC61B PRKAA1 COX5B NASP MRPL11 ACTN4 FAHD2A DPYD UGDH PTGFRN PM20D2 MOGS CD70 RAI14 ALDH16A1 GRB10 PPIA RABEP1 HSD17B4 NAGA ERI1 TMEM109 PAIP1 HAUS4 AKAP13 TLN2 RPS8 FAM120A RTCB FANCB RO60 KIF13B UCHL1 SEPTIN9 GADD45GIP1 PAK2 LRCH3 PTK2 RAB2A TUBB2B CCT2 VWDE TRAPPC9 NUP43 CNPY2 ATP1B3 IFT22 EEF1G EIF4G2 CPA4 MTHFD1 UXT GCC2 RPN1 NCCRP1 STK39 ABRAXAS2 PSMA3 PSMB8 SKIC8 PLBD1 SPTBN1 RTN4 DKK3 DNAJB11 DHTKD1 AFG2A CGNL1 CSRP1 VAPB CAMK2G NFIX SLC7A1 NAP1L4 PARP14 CASP14 PRPS1 MRPL19 ANXA1 GOLGA4 CENPF UQCC2 POLE4 KIFBP NRAS DOCK7 MSH6 GTF2I ITPR3 COPB1 TRAPPC4 RAB32 TXLNA GSPT1 SEH1L ECM1 RAN DCTPP1 CAP1 ETFA MED4 WDR77 CAPZA1 PRAF2 BICD1 CDH13 ALYREF ALOX12B FKBP4 RPL13 PPIH MRPS7 HDAC6 CIAPIN1 SNX2 ITGB1 RBM4 CPSF1 MCAM COMMD10 PSMD2 PLOD1 DCTN3 GPS1 LRRC40 PSME4 GSDMA ASAH1 PRDX6 RPL27 GIT2 VDAC1 SERPINB7 CUL4B SLC30A7 CRYZ RAB3GAP1 PSAP KLHL13 ETFB PLAA NUP205 SIAE RUVBL1 COG2 RPL10A DSTN PSMD3 TRIO NIBAN2 IGSF8 GIGYF2 DAZAP1 AAMP PLP2 PRKCSH MAN2C1 NFS1 ATP1B1 L2HGDH STX12 GLOD4 ACAA1 SRM SGSH GNPAT KRT14 TLE3 MRPL10 XPOT NT5C2 HAUS7 RHOC MIPEP PPP3CA MTDH ZC3HC1 RAB33B MANF EEF1D RANGAP1 TFAM PUF60 EIF2AK2 COPS7B DHX15 ACTR2 THOC3 TALDO1 GPD2 P4HB GMPPA HBB RAD23B TMX3 NBAS BCKDHB DNAAF5 KRT78 ATP5PO NDUFAF7 HSD17B12 CYB5B SPTLC1 MCM3 TP53BP1 PIN1 PDCL3 STIP1 GRWD1 NRP2 GALE COMMD7 ENO1 HECTD3 EXOC4 MIEF1 TM9SF3 RPS18 UBE2I LASP1 EDEM3 MYDGF NT5DC3 PSMD7 SNRPA1 PPP6C ESYT2 TRNT1 SUN1 VPS35 CALR PPP2CA EVA1A BRCC3 ATP6V1B2 RABGAP1 NUP155 USO1 HOOK3 UBA1 LNPK HLX EFCAB5 ANKRD44 AK2 C8orf82 LSM6 LSM2 STMN1 BUB3 GNB1 ARL8B FUCA1 COQ9 IDH3A FDPS DBT SLC7A5 KHSRP PSMB6 COQ3 UBA6 HNRNPUL1 PPP6R1 RBMS3 DNAJA3 MPST EPDR1 TSG101 EFTUD2 UBXN4 AAAS COL6A1 GRHPR LTF EIF4G1 THBS1 KRT31 PCID2 RPS26 PDPR PFDN2 SLC25A5 ITGB4 PRMT5 ATP6V1G1 EIF2AK4 COL6A2 LMNA PFKL TOR1AIP1 CLUH YWHAQ EIF4A3 ZWILCH SEC22B TUT4 NTPCR IFT46 CHUK GYG1 IDH3G CCT3 RTN1 MAN2B1 GBE1 GBA1 DCAF7 HSPA9 CDK1 CSTF3 ANXA2 BZW2 AP3M1 PPP6R3 DNM1L MRPL12 KNG1 PCBP1 CST3 BZW1 CTSA EIPR1 MKI67 GFUS ECPAS CDH2 RTRAF NNMT AP2M1 MSH2 LANCL2 NME3 SRP9 MRPL44 ADGRE5 WDR6 IARS1 TIMM50
